Gene lists read by software from the paper's tables and supplementary files (Rummagene). Names were converted to human gene symbols, whatever the organism studied; row order is not kept.

Genes (8): C2orf78 DDX24 CDK20 FZD5 KCNMB1 XRCC1 CHRNB1 DPEP2
Column: msae036.nxml-Table_2-Gene_human_ortholog

Paper: PMC10919930
